Paper: PMC11794871
Source: Rummagene, which extracts columns of genes from supplementary tables. Genes are given as human symbols even where the study used another organism, and not in the table's order.

Column: 43856_2025_754_MOESM2_ESM.docx-2-Nearest_gene
Genes (5): CCDC171, CTNNA2, CYP1A1, MAD1L1, MAMSTR
